Source: Rummagene, which extracts columns of genes from supplementary tables. Genes are given as human symbols even where the study used another organism, and not in the table's order.

Genes (17): PIK3R3 IRS2 NFKB1 PTPN13 MAPK14 IRS1 BCL2L1 PIK3CA FASLG CCND3 RELA FOS PIK3R1 PRKCQ IFNG STAT3 SRC
Column: srep11566.nxml--Gene_symbol
Caption: whose close association with ovarian cancer have been confirmed as presented in detail in **Table 3**  A detailed description of the 21 significantly regulatory cell death genesBCL2L1CCND3FASLGFOSIFNGIRS1IRS2MAPK14NFKB1PIK3CAPIK3R1PIK3R3PRKCQPTPN13RELASRCSTAT3

Paper: PMC4477367
